Paper: PMC4537295
Gene lists read by software from the paper's tables and supplementary files (Rummagene). Names were converted to human gene symbols, whatever the organism studied; row order is not kept.

Column: pgen.1005447.s009.xlsx-Tabelle2-Unnamed_8
Caption: hypoxia and normoxia [40] (S2 Fig). Binding sites for both proteins are specified in **S1 Table**  Binding of Efg1 to chromosomal sequences of C. albicans under hypoxia.Strain CAF2-1 producing wild-type Efg1 was grown in YPD medium at 30°C under hypoxic conditions (0.2% O2), chromosomal cross-linking of proteins was done. Fragmented chromatin was immunoprecipitated using anti-Efg1 antibody and used as probe for tiling microarrays covering the C. albicans genome. Regions showing significantly increased binding of Efg1 compared to control strain HLC52 (efg1/efg1) are listed along with their nearest neigbouring ORFs designated left or right ORF if situated at descending and, respectively, ascending chromosomal coordinates. ORF orientations are indicated by the arrows. Other proteins binding to the same chromosomal region are also indicated. Binding regions within coding regions are marked in purple lettering and green shading indicates multiple binding regions. *, significant binding regions that do not overlap in both replicates.(XLSX)  Click here for additional data file
Genes (12): CD1A, FANCD2, RPL14, SMARCA4, RPL29, NRG1, SOD1, CETN3, DLST, CETN2, CETN1, RTF1
